Paper: PMC7402323
Source: Rummagene, which extracts columns of genes from supplementary tables. Genes are given as human symbols even where the study used another organism, and not in the table's order.

Column: ijms-21-04847.nxml--Type_of_Liposomes
Genes (6): C2 C3 C4A CD4 SLC25A5 TBXT
